Paper: PMC6718743
Gene lists read by software from the paper's tables and supplementary files (Rummagene). Names were converted to human gene symbols, whatever the organism studied; row order is not kept.

Column: CAM4-8-5242-s002.doc-8-Gene_name
Caption: guidance of the WHO glioma classifcation criteria. The diagnoses results were summarized in Table **S1**  Click here for additional data file
Genes (65): ANKRD1 ANXA5 ARHGDIB BASP1 CCND1 CD59 CD68 CDCP1 CDKN1A CENPB CLTB COL13A1 COX7C CSF1 CST4 DBI DPP7 DUSP4 DUSP6 EMP1 ESAM F2RL1 F8A1 FLNA FOXP4 G0S2 GAS6 GATAD1 GNG12 GSTP1 IDS IER3 IER5 IGFBP4 IGFBP7 IL11 KRT19 KRT7 KRT81 MMP1 MMP14 NHERF2 NRGN PDLIM1 PHLDA1 PHLDA2 PLAT PLS3 PRSS23 RTL8A RTL8C S100A16 S100A4 SERINC2 SLC25A5 SPANXB1 SSR4 TAGLN2 TIMP3 TINAGL1 TMEM158 TNFRSF21 TRIM8 TUBA4A UBE2A
